Paper: PMC10746608 (part 2 of 37)
Source: Rummagene, which extracts columns of genes from supplementary tables. Genes are given as human symbols even where the study used another organism, and not in the table's order.

Column: 427_2023_709_MOESM2_ESM.xlsx-TFs_selected_with_domestication-List_of_genes_coding_for_transcription_factors_according_to_lambert_et_al_Cell_2018
Caption: the list of domestication selected genes with currently known human TFs (Lambert et al. **2**)  Supplemental data file 2. GO analyses of TFs selected in domesticated mammals. (XLSX 38 kb)
Genes (1627): ADNP, ADNP2, AEBP1, AEBP2, AHCTF1, AHDC1, AHR, AHRR, AIRE, AKAP8, AKAP8L, AKNA, ALX1, ALX3, ALX4, ANHX, ANKZF1, AR, ARGFX, ARHGAP35, ARID2, ARID3A, ARID3B, ARID3C, ARID5A, ARID5B, ARNT, ARNT2, ARX, ASCL1, ASCL2, ASCL3, ASCL4, ASCL5, ASH1L, ATF1, ATF2, ATF3, ATF4, ATF5, ATF6, ATF6B, ATF7, ATMIN, ATOH1, ATOH7, ATOH8, BACH1, BACH2, BARHL1, BARHL2, BARX1, BARX2, BATF, BATF2, BATF3, BAZ2A, BAZ2B, BBX, BCL11A, BCL11B, BCL6, BCL6B, BHLHA15, BHLHA9, BHLHE22, BHLHE23, BHLHE40, BHLHE41, BMAL1, BMAL2, BNC1, BNC2, BORCS8-MEF2B, BPTF, BRF2, BSX, CAMTA1, CAMTA2, CARF, CASZ1, CBLL2, CBX2, CC2D1A, CCDC169-SOHLH2, CCDC17, CDC5L, CDX1, CDX2, CDX4, CEBPA, CEBPB, CEBPD, CEBPE, CEBPG, CEBPZ, CENPA, CENPB, CENPS, CENPT, CENPX, CGGBP1, CHAMP1, CHCHD3, CIC, CLOCK, CPEB1, CPXCR1, CREB1, CREB3, CREB3L1, CREB3L2, CREB3L3, CREB3L4, CREB5, CREBL2, CREBZF, CREM, CRX, CSRNP1, CSRNP2, CSRNP3, CTCF, CTCFL, CUX1, CUX2, CXXC1, CXXC4, CXXC5, DACH1, DACH2, DBP, DBX1, DBX2, DDIT3, DEAF1, DLX1, DLX2, DLX3, DLX4, DLX5, DLX6, DMBX1, DMRT1, DMRT2, DMRT3, DMRTA1, DMRTA2, DMRTB1, DMRTC2, DMTF1, DNMT1, DNTTIP1, DOT1L, DPF1, DPF3, DPRX, DR1, DRAP1, DRGX, DUX1, DUX3, DUX4, DUXA, DZIP1, E2F1, E2F2, E2F3, E2F4, E2F5, E2F6, E2F7, E2F8, E4F1, EBF1, EBF2, EBF3, EBF4, EEA1, EGR1, EGR2, EGR3, EGR4, EHF, ELF1, ELF2, ELF3, ELF4, ELF5, ELK1, ELK3, ELK4, EMX1, EMX2, EN1, EN2, EOMES, EPAS1, ERF, ERG, ESR1, ESR2, ESRRA, ESRRB, ESRRG, ESX1, ETS1, ETS2, ETV1, ETV2, ETV3, ETV3L, ETV4, ETV5, ETV6, ETV7, EVX1, EVX2, FAM170A, FBXL19, FERD3L, FEV, FEZF1, FEZF2, FIGLA, FIZ1, FLI1, FLYWCH1, FOS, FOSB, FOSL1, FOSL2, FOXA1, FOXA2, FOXA3, FOXB1, FOXB2, FOXC1, FOXC2, FOXD1, FOXD2, FOXD3, FOXD4, FOXD4L1, FOXD4L3, FOXD4L4, FOXD4L5, FOXD4L6, FOXE1, FOXE3, FOXF1, FOXF2, FOXG1, FOXH1, FOXI1, FOXI2, FOXI3, FOXJ1, FOXJ2, FOXJ3, FOXK1, FOXK2, FOXL1, FOXL2, FOXM1, FOXN1, FOXN2, FOXN3, FOXN4, FOXO1, FOXO3, FOXO4, FOXO6, FOXP1, FOXP2, FOXP3, FOXP4, FOXQ1, FOXR1, FOXR2, FOXS1, GABPA, GATA1, GATA2, GATA3, GATA4, GATA5, GATA6, GATAD2A, GATAD2B, GBX1, GBX2, GCM1, GCM2, GFI1, GFI1B, GLI1, GLI2, GLI3, GLI4, GLIS1, GLIS2, GLIS3, GLMP, GLYR1, GMEB1, GMEB2, GPBP1, GPBP1L1, GRHL1, GRHL2, GRHL3, GSC, GSC2, GSX1, GSX2, GTF2B, GTF2I, GTF2IRD1, GTF2IRD2, GTF2IRD2B, GTF3A, GZF1, HAND1, HAND2, HBP1, HDX, HELT, HES1, HES2, HES3, HES4, HES5, HES6, HES7, HESX1, HEY1, HEY2, HEYL, HHEX, HIC1, HIC2, HIF1A, HIF3A, HINFP, HIVEP1, HIVEP2, HIVEP3, HLF, HLX, HMBOX1, HMG20A, HMG20B, HMGA1, HMGA2, HMGN3, HMX1, HMX2, HMX3, HNF1A, HNF1B, HNF4A, HNF4G, HOMEZ, HOXA1, HOXA10, HOXA11, HOXA13, HOXA2, HOXA3, HOXA4, HOXA5, HOXA6, HOXA7, HOXA9, HOXB1, HOXB13, HOXB2, HOXB3, HOXB4, HOXB5, HOXB6, HOXB7, HOXB8, HOXB9, HOXC10, HOXC11, HOXC12, HOXC13, HOXC4, HOXC5, HOXC6, HOXC8, HOXC9, HOXD1, HOXD10, HOXD11, HOXD12, HOXD13, HOXD3, HOXD4, HOXD8, HOXD9, HSF1, HSF2, HSF4, HSF5, HSFX1, HSFX2, HSFY1, HSFY2, IKZF1, IKZF2, IKZF3, IKZF4, IKZF5, INSM1, INSM2, IRF1, IRF2, IRF3, IRF4, IRF5, IRF6, IRF7, IRF8, IRF9, IRX1, IRX2, IRX3, IRX4, IRX5, IRX6, ISL1, ISL2, ISX, JAZF1, JDP2, JRK, JRKL, JUN, JUNB, JUND, KAT7, KCMF1, KCNIP3, KDM2A, KDM2B, KDM5B, KIN, KLF1, KLF10, KLF11, KLF12, KLF13, KLF14, KLF15, KLF16, KLF17, KLF2, KLF3, KLF4, KLF5, KLF6, KLF7, KLF8, KLF9, KMT2A, KMT2B, L3MBTL1, L3MBTL3, L3MBTL4, LBX1, LBX2, LCOR, LCORL, LEF1, LEUTX, LHX1, LHX2, LHX3, LHX4, LHX5, LHX6, LHX8, LHX9, LIN28A, LIN28B, LIN54, LMX1A, LMX1B, LTF, LYL1, MAF, MAFA, MAFB, MAFF, MAFG, MAFK, MAX, MAZ, MBD1, MBD2, MBD3, MBD4, MBD6, MBNL2, MECOM, MECP2, MEF2A, MEF2B, MEF2C, MEF2D, MEIS1, MEIS2, MEIS3, MEOX1, MEOX2, MESP1, MESP2, MGA, MITF, MIXL1, MKX, MLX, MLXIP, MLXIPL, MNT, MNX1, MSANTD1, MSANTD3, MSANTD4, MSC, MSGN1, MSX1, MSX2, MTERF1, MTERF2, MTERF3, MTERF4, MTF1, MTF2, MXD1, MXD3, MXD4, MXI1, MYB, MYBL1, MYBL2, MYC, MYCL, MYCN, MYF5, MYF6, MYNN, MYOD1, MYOG, MYPOP, MYRF, MYRFL, MYSM1, MYT1, MYT1L, MZF1, NACC2, NAIF1, NANOG, NANOGNB, NANOGP8, NCOA1, NCOA2, NCOA3, NEUROD1, NEUROD2, NEUROD4, NEUROD6, NEUROG1, NEUROG2, NEUROG3, NFAT5, NFATC1, NFATC2, NFATC3, NFATC4, NFE2, NFE2L1, NFE2L2, NFE2L3, NFIA, NFIB, NFIC, NFIL3, NFIX, NFKB1, NFKB2, NFX1, NFXL1, NFYA, NFYB, NFYC, NHLH1, NHLH2, NKRF, NKX1-1, NKX1-2, NKX2-1, NKX2-2, NKX2-3, NKX2-4, NKX2-5, NKX2-6, NKX2-8, NKX3-1, NKX3-2, NKX6-1, NKX6-2, NKX6-3, NME2, NOBOX, NOTO, NPAS1, NPAS2, NPAS3, NPAS4, NR0B1, NR1D1, NR1D2, NR1H2, NR1H3, NR1H4, NR1I2, NR1I3, NR2C1, NR2C2, NR2E1, NR2E3, NR2F1, NR2F2, NR2F6, NR3C1, NR3C2, NR4A1, NR4A2, NR4A3, NR5A1, NR5A2, NR6A1, NRF1, NRL, OLIG1, OLIG2, OLIG3, ONECUT1, ONECUT2, ONECUT3, OSR1, OSR2, OTP, OTX1, OTX2, OVOL1, OVOL2, OVOL3, PA2G4, PATZ1, PAX1, PAX2, PAX3, PAX4, PAX5, PAX6, PAX7, PAX8, PAX9, PBX1, PBX2, PBX3, PBX4, PCGF2, PCGF6, PDX1, PEG3, PGR, PHF1, PHF20, PHF21A, PHOX2A, PHOX2B, PIN1, PITX1, PITX2, PITX3, PKNOX1, PKNOX2, PLAG1, PLAGL1, PLAGL2, PLSCR1, POGK, POU1F1, POU2AF1, POU2F1, POU2F2, POU2F3, POU3F1, POU3F2, POU3F3, POU3F4, POU4F1, POU4F2, POU4F3, POU5F1, POU5F1B, POU5F2, POU6F1, POU6F2, PPARA, PPARD, PPARG, PRDM1, PRDM10, PRDM12, PRDM13, PRDM14, PRDM15, PRDM16, PRDM2, PRDM4, PRDM5, PRDM6, PRDM8, PRDM9, PREB, PRMT3, PROP1, PROX1, PROX2, PRR12, PRRX1, PRRX2, PTF1A, PURA, PURB, PURG, RAG1, RARA, RARB, RARG, RAX, RAX2, RBAK, RBCK1, RBPJ, RBPJL, RBSN, REL, RELA, RELB, REPIN1, REST, REXO4, RFX1, RFX2, RFX3, RFX4, RFX5, RFX6, RFX7, RFX8, RHOXF1, RHOXF2, RHOXF2B, RLF, RORA, RORB, RORC, RREB1, RUNX1, RUNX2, RUNX3, RXRA, RXRB, RXRG, SAFB, SAFB2, SALL1, SALL2, SALL3, SALL4, SATB1, SATB2, SCAND3, SCMH1, SCML4, SCRT1, SCRT2, SCX, SEBOX, SETBP1, SETDB1, SETDB2, SGSM2, SHOX, SHOX2, SIM1, SIM2, SIX1, SIX2, SIX3, SIX4, SIX5, SIX6, SKI, SKIL, SKOR1, SKOR2, SLC2A4RG, SMAD1, SMAD3, SMAD4, SMAD5, SMAD9, SMYD3, SNAI1, SNAI2, SNAI3, SNAPC2, SNAPC4, SNAPC5, SOHLH1, SOHLH2, SON, SOX1, SOX10, SOX11, SOX12, SOX13, SOX14, SOX15, SOX17, SOX18, SOX2, SOX21, SOX3, SOX30, SOX4, SOX5, SOX6, SOX7, SOX8, SOX9, SP1, SP100, SP110, SP140, SP140L, SP2, SP3, SP4, SP5, SP6, SP7, SP8, SP9, SPDEF, SPEN, SPI1, SPIB, SPIC, SPZ1, SRCAP, SREBF1, SREBF2, SRF, SRY, ST18, STAT1, STAT2, STAT3, STAT4, STAT5A, STAT5B, STAT6, TAL1, TAL2, TBP, TBPL1, TBPL2, TBR1, TBX1, TBX10, TBX15, TBX18, TBX19, TBX2, TBX20, TBX21, TBX22, TBX3, TBX4, TBX5, TBX6, TBXT, TCF12, TCF15, TCF20, TCF21, TCF23, TCF24, TCF3, TCF4, TCF7, TCF7L1, TCF7L2, TCFL5, TEAD1, TEAD2, TEAD3, TEAD4, TEF, TERB1, TERF1, TERF2, TET1, TET2, TET3, TFAP2A, TFAP2B, TFAP2C, TFAP2D, TFAP2E, TFAP4, TFCP2, TFCP2L1, TFDP1, TFDP2, TFDP3, TFE3, TFEB, TFEC, TGIF1, TGIF2, TGIF2LX, TGIF2LY, THAP1, THAP10, THAP11, THAP12, THAP2, THAP3, THAP4, THAP5, THAP6, THAP7, THAP8, THAP9, THRA, THRB, THYN1, TIGD1, TIGD2, TIGD3, TIGD4, TIGD5, TIGD6, TIGD7, TLX1, TLX2, TLX3, TMF1, TOPORS, TP53, TP63, TP73, TPRX1, TRAFD1, TRERF1, TRPS1, TSC22D1, TSHZ1, TSHZ2, TSHZ3, TTF1, TWIST1, TWIST2, UBP1, UNCX, USF1, USF2, USF3, VAX1, VAX2, VDR, VENTX, VEZF1, VSX1, VSX2, WIZ, WT1, XBP1, YBX1, YBX2, YBX3, YY1, YY2, ZBED1, ZBED11, ZBED2, ZBED3, ZBED4, ZBED5, ZBED6, ZBTB1, ZBTB10, ZBTB11, ZBTB12, ZBTB14, ZBTB16, ZBTB17, ZBTB18, ZBTB2, ZBTB20, ZBTB21, ZBTB22, ZBTB24, ZBTB25, ZBTB26, ZBTB3, ZBTB32, ZBTB33, ZBTB34, ZBTB35, ZBTB37, ZBTB38, ZBTB39, ZBTB4, ZBTB40, ZBTB41, ZBTB42, ZBTB43, ZBTB44, ZBTB45, ZBTB46, ZBTB47, ZBTB48, ZBTB49, ZBTB5, ZBTB6, ZBTB7A, ZBTB7B, ZBTB7C, ZBTB8A, ZBTB8B, ZBTB9, ZC3H8, ZEB1, ZEB2, ZFAT, ZFHX2, ZFHX3, ZFHX4, ZFP1, ZFP14, ZFP2, ZFP28, ZFP3, ZFP30, ZFP37, ZFP41, ZFP42, ZFP57, ZFP62, ZFP64, ZFP69, ZFP69B, ZFP82, ZFP90, ZFP91, ZFP92, ZFPM1, ZFPM2, ZFTA, ZFX, ZFY, ZGLP1, ZGPAT, ZHX1, ZHX2, ZHX3, ZIC1, ZIC2, ZIC3, ZIC4, ZIC5, ZIK1, ZIM2, ZIM3, ZKSCAN1, ZKSCAN2, ZKSCAN3, ZKSCAN4, ZKSCAN5, ZKSCAN7, ZKSCAN8, ZMAT1, ZMAT4, ZNF10, ZNF100, ZNF101, ZNF107, ZNF112, ZNF114, ZNF117, ZNF12, ZNF121, ZNF124, ZNF132, ZNF133, ZNF134, ZNF135, ZNF136, ZNF138, ZNF14, ZNF140, ZNF141, ZNF142, ZNF143, ZNF146, ZNF148, ZNF154, ZNF155, ZNF157, ZNF16, ZNF160, ZNF165, ZNF169, ZNF17, ZNF174, ZNF175, ZNF177, ZNF18, ZNF180, ZNF181, ZNF182, ZNF184, ZNF189, ZNF19, ZNF195, ZNF197, ZNF2, ZNF20, ZNF200, ZNF202, ZNF205, ZNF207, ZNF208, ZNF211, ZNF212, ZNF213, ZNF214, ZNF215, ZNF217, ZNF219, ZNF22, ZNF221, ZNF222, ZNF223, ZNF224, ZNF225, ZNF226, ZNF227, ZNF229, ZNF23, ZNF230, ZNF232, ZNF233, ZNF234, ZNF235, ZNF236, ZNF239, ZNF24, ZNF248, ZNF25, ZNF250, ZNF251, ZNF253, ZNF254, ZNF256, ZNF257, ZNF26, ZNF260, ZNF263, ZNF264, ZNF266, ZNF267, ZNF268, ZNF273, ZNF274, ZNF275, ZNF276, ZNF277, ZNF28, ZNF280A, ZNF280B, ZNF280C, ZNF280D, ZNF281, ZNF282, ZNF283, ZNF284, ZNF285, ZNF286A, ZNF287, ZNF292, ZNF296, ZNF3, ZNF30, ZNF300, ZNF302, ZNF304, ZNF311, ZNF316, ZNF317, ZNF318, ZNF319, ZNF32, ZNF320, ZNF322, ZNF324, ZNF324B, ZNF326, ZNF329, ZNF331, ZNF333, ZNF334, ZNF335, ZNF337, ZNF33A, ZNF33B, ZNF34, ZNF341, ZNF343, ZNF345, ZNF346, ZNF347, ZNF35, ZNF350, ZNF354A, ZNF354B, ZNF354C, ZNF358, ZNF362, ZNF365, ZNF366, ZNF367, ZNF37A, ZNF382, ZNF383, ZNF384, ZNF385A, ZNF385B, ZNF385C, ZNF385D, ZNF391, ZNF394, ZNF395, ZNF396, ZNF397, ZNF398, ZNF404, ZNF407, ZNF408, ZNF41, ZNF410, ZNF414, ZNF415, ZNF416, ZNF417, ZNF418, ZNF419, ZNF420, ZNF423, ZNF425, ZNF426, ZNF428, ZNF429, ZNF43, ZNF430, ZNF431, ZNF432, ZNF433, ZNF436, ZNF438, ZNF439, ZNF44, ZNF440, ZNF441, ZNF442, ZNF443, ZNF444, ZNF445, ZNF446, ZNF449, ZNF45, ZNF451, ZNF454, ZNF460, ZNF461, ZNF462, ZNF467, ZNF468, ZNF469, ZNF470, ZNF471, ZNF473, ZNF474, ZNF479, ZNF48, ZNF480, ZNF483, ZNF484, ZNF485, ZNF486, ZNF487, ZNF488, ZNF490, ZNF491, ZNF492, ZNF493, ZNF496, ZNF497, ZNF500, ZNF501, ZNF502, ZNF503, ZNF506, ZNF507, ZNF510, ZNF511, ZNF512, ZNF512B, ZNF513, ZNF514, ZNF516, ZNF517, ZNF518A, ZNF518B, ZNF519, ZNF521, ZNF524, ZNF525, ZNF526, ZNF527, ZNF528, ZNF529, ZNF530, ZNF532, ZNF534, ZNF536, ZNF540, ZNF541, ZNF543, ZNF544, ZNF546, ZNF547, ZNF548, ZNF549, ZNF550, ZNF551, ZNF552, ZNF554, ZNF555, ZNF556, ZNF557, ZNF558, ZNF559, ZNF560, ZNF561, ZNF562, ZNF563, ZNF564, ZNF565, ZNF566, ZNF567, ZNF568, ZNF569, ZNF57, ZNF570, ZNF571, ZNF572, ZNF573, ZNF574, ZNF575, ZNF576, ZNF577, ZNF578, ZNF579, ZNF580, ZNF581, ZNF582, ZNF583, ZNF584, ZNF585A, ZNF585B, ZNF586, ZNF587, ZNF587B, ZNF589, ZNF592, ZNF594, ZNF595, ZNF596, ZNF597, ZNF598, ZNF599, ZNF600, ZNF605, ZNF606, ZNF607, ZNF608, ZNF609, ZNF610, ZNF611, ZNF613, ZNF614, ZNF615, ZNF616, ZNF618, ZNF619, ZNF620, ZNF621, ZNF623, ZNF624, ZNF625, ZNF626, ZNF627, ZNF628, ZNF629, ZNF630, ZNF639, ZNF641, ZNF644, ZNF646, ZNF648, ZNF649, ZNF652, ZNF653, ZNF654, ZNF655, ZNF658, ZNF66, ZNF660, ZNF662, ZNF664, ZNF665, ZNF667, ZNF668, ZNF669, ZNF670, ZNF671, ZNF672, ZNF674, ZNF675, ZNF676, ZNF677, ZNF678, ZNF679, ZNF680, ZNF681, ZNF682, ZNF683, ZNF684, ZNF687, ZNF688, ZNF689, ZNF69, ZNF691, ZNF692, ZNF695, ZNF696, ZNF697, ZNF699, ZNF7, ZNF70, ZNF700, ZNF701, ZNF703, ZNF704, ZNF705A, ZNF705B, ZNF705D, ZNF705G, ZNF706, ZNF707, ZNF708, ZNF709, ZNF71, ZNF710, ZNF711, ZNF713, ZNF714, ZNF716, ZNF717, ZNF718, ZNF721, ZNF724, ZNF726, ZNF727, ZNF728, ZNF729, ZNF730, ZNF732, ZNF735, ZNF736, ZNF737, ZNF74, ZNF740, ZNF746, ZNF747, ZNF749, ZNF750, ZNF75A, ZNF75D, ZNF76, ZNF761, ZNF763, ZNF764, ZNF765, ZNF766, ZNF768, ZNF77, ZNF770, ZNF771, ZNF772, ZNF773, ZNF774, ZNF775, ZNF776, ZNF777, ZNF778, ZNF780A, ZNF780B, ZNF782, ZNF783, ZNF784, ZNF785, ZNF786, ZNF787, ZNF789, ZNF79, ZNF790, ZNF791, ZNF792, ZNF793, ZNF799, ZNF8, ZNF80, ZNF800, ZNF804A, ZNF804B, ZNF805, ZNF808, ZNF81, ZNF813, ZNF814, ZNF816, ZNF821, ZNF823, ZNF827, ZNF829, ZNF83, ZNF830, ZNF831, ZNF835, ZNF836, ZNF837, ZNF84, ZNF841, ZNF843, ZNF844, ZNF845, ZNF846, ZNF85, ZNF850, ZNF852, ZNF853, ZNF860, ZNF865, ZNF875, ZNF878, ZNF879, ZNF880, ZNF883, ZNF888, ZNF891, ZNF90, ZNF91, ZNF92, ZNF93, ZNF98, ZNF99, ZSCAN1, ZSCAN10, ZSCAN12, ZSCAN16, ZSCAN18, ZSCAN2, ZSCAN20, ZSCAN21, ZSCAN22, ZSCAN23, ZSCAN25, ZSCAN26, ZSCAN29, ZSCAN30, ZSCAN31, ZSCAN32, ZSCAN4, ZSCAN5A, ZSCAN5B, ZSCAN5C, ZSCAN9, ZUP1, ZXDA, ZXDB, ZXDC, ZZZ3

Column: 427_2023_709_MOESM2_ESM.xlsx-TFs_selected_with_domestication-List_of_genes_coding_for_transcription_factors_among_genes_selected_with_domestication; 427_2023_Article_709.nxml--TFs_subject_to_a_positive_selection_process_in_domesticated_mammals
Caption: the list of domestication selected genes with currently known human TFs (Lambert et al. **2**)  Supplemental data file 2. GO analyses of TFs selected in domesticated mammals. (XLSX 38 kb)
Genes (52): ARID3B, CBX2, CUX2, DMRT3, EEA1, ELF2, ETV4, FOXD3, FOXI1, FOXJ3, GRHL3, HMGA2, IKZF1, JRKL, KLF4, LIN28B, LTF, MAFK, MBD2, MITF, NPAS3, NR2F2, NR3C1, NR3C2, NRF1, OLIG1, PAX2, PAX3, PHF20, PLAG1, PPARD, PRMT3, SETBP1, SKI, SOX10, SOX2, SOX6, SOX9, SREBF1, TFCP2L1, THYN1, TLX3, ZFAT, ZNF236, ZNF286A, ZNF436, ZNF492, ZNF516, ZNF521, ZNF555, ZNF679, ZNF780B

Column: 427_2023_709_MOESM2_ESM.xlsx-Enrichment_analyses_TFs_list_1-Unnamed_2
Caption: the list of domestication selected genes with currently known human TFs (Lambert et al. **2**)  Supplemental data file 2. GO analyses of TFs selected in domesticated mammals. (XLSX 38 kb)
Genes (8): FOXD3, NR2F2, NR3C1, OLIG1, SKI, SOX2, SREBF1, TLX3

Column: 427_2023_709_MOESM2_ESM.xlsx-Enrichment_analyses_TFs_list_1-Unnamed_3
Caption: the list of domestication selected genes with currently known human TFs (Lambert et al. **2**)  Supplemental data file 2. GO analyses of TFs selected in domesticated mammals. (XLSX 38 kb)
Genes (10): FOXD3, KLF4, NR2F2, NR3C1, NR3C2, PAX2, PAX3, SOX9, TLX3, ZNF492

Column: 427_2023_709_MOESM2_ESM.xlsx-Enrichment_analyses_TFs_list_1-Unnamed_4
Caption: the list of domestication selected genes with currently known human TFs (Lambert et al. **2**)  Supplemental data file 2. GO analyses of TFs selected in domesticated mammals. (XLSX 38 kb)
Genes (10): HMGA2, KLF4, MITF, NR2F2, NR3C1, NR3C2, PHF20, PPARD, SOX6, ZNF436

Column: 427_2023_709_MOESM2_ESM.xlsx-Enrichment_analyses_TFs_list_1-Unnamed_5
Caption: the list of domestication selected genes with currently known human TFs (Lambert et al. **2**)  Supplemental data file 2. GO analyses of TFs selected in domesticated mammals. (XLSX 38 kb)
Genes (7): CBX2, KLF4, MITF, NR3C1, OLIG1, PPARD, SOX10

Column: 427_2023_709_MOESM2_ESM.xlsx-Enrichment_analyses_TFs_list_1-Unnamed_6
Caption: the list of domestication selected genes with currently known human TFs (Lambert et al. **2**)  Supplemental data file 2. GO analyses of TFs selected in domesticated mammals. (XLSX 38 kb)
Genes (5): ETV4, NR3C1, PPARD, SOX9, ZNF555

Column: 427_2023_Article_709.nxml--TFs_targeting_a_statistically_significant_adjusted
Caption: list of 53 TFs subject to a positive selection process in domesticated mammals (Table **4**)  TF protein partners of core TFs involved in mammal domesticationARID3BCBX2ELF2MBD2MITFSOX2SOX6SOX2ZNF516ARID3BFOXJ3NR2F2NR3C1NR3C2ZNF516NR3C1
Genes (62): AFF1, AR, ARNT, BRD4, CDX2, CEBPA, CEBPD, CTBP1, CTBP2, CTCF, CTNNB1, DROSHA, FLI1, FOXA1, FOXA2, FOXM1, GATA1, GATA2, JARID2, KDM2B, KLF1, KLF4, KLF5, LEF1, LMO2, LUZP1, MBD3, MEIS1, MITF, MTF2, NFKB1, NR3C1, NR3C2, OLIG2, POU3F2, POU5F1, PPARA, REST, RNF2, RUNX2, SMAD3, SMAD4, SMARCA4, SMARCD1, SOX11, SOX2, STAT1, STAT3, SUZ12, TAL1, TBX3, TCF3, TCF4, TEAD4, TOP2B, TP53, TP63, UBTF, WT1, YAP1, ZFP57, ZNF217

Column: 427_2023_Article_709.nxml--Core_candidate_TFs
Genes (5): KLF4, MITF, NR3C1, NR3C2, SOX2

Column: 427_2023_709_MOESM4_ESM.xlsx-KLF4_Targets_Enrichment-Unnamed_2
Caption: goal, we first performed enrichment analyses on the lists of the known targets of **4**  Supplemental data file 4. GO analyses of TFs KLF4, MITF, NR3C1, and SOX2. (XLSX 2673 kb)
Genes (146): ACTB, AHCTF1, ANAPC13, ANAPC7, ARF1, ARF4, ARHGAP39, ARL2, ATF2, BCAP31, BCR, BMP4, BTG2, CAMK2B, CBX8, CCNA2, CCNB1, CCNI, CCT3, CD80, CDC42, CDKN1A, CDKN1B, CDKN1C, CDT1, CEBPA, CELF1, CHD9, CLTC, CNP, COQ3, COX19, CSNK2A1, CSTF3, CYFIP1, DAZAP1, DCLRE1A, DDX42, DDX5, DGKA, DLL4, DNAJC19, DOCK8, DYNC1I2, EFNB2, EIF4A1, EIF4A2, ELL, EMX2, ENTR1, EOMES, EPHA4, ERCC6L, ESRRA, FARP2, FOXA1, FOXC2, FYTTD1, FZD1, FZD10, FZR1, GABARAPL2, GDA, GIT2, GSK3B, GTF2A1, H2BC15, HDAC10, HDAC5, HRK, HSP90AA1, HSP90AB1, HSPA8, IDI1, IFITM3, INPPL1, INVS, ITGB1, JUN, KAT2B, KIRREL2, LFNG, LPGAT1, MAD2L2, MAP1LC3B, MEF2A, MOV10, MTMR14, NDC1, NLRX1, NOD2, NOTCH1, NOTCH2, NOTCH3, NPM1, NR5A1, NUP107, PCNA, PDGFRA, PFKFB2, PIK3CB, PLK3, PRKAA1, PRKAG1, PTGER4, PTPRS, RAB1A, RAB5B, RANBP2, RB1, RBFOX2, RET, RNASEH2A, ROBO2, ROCK1, RPL4, RPS9, RPTOR, RTN4R, SERPINE2, SETD5, SH3GLB1, SHC1, SLC25A1, SMAD2, SOX2, SPON1, SRC, STEAP3, SUZ12, TBX1, TERT, TFAP2A, TFRC, TOMM40, TRIM71, TRRAP, TSG101, TUBA1C, TUBB, USP15, USP8, UVRAG, YES1, YWHAB, ZNF143

Column: 427_2023_709_MOESM4_ESM.xlsx-KLF4_Targets_Enrichment-Unnamed_3
Caption: goal, we first performed enrichment analyses on the lists of the known targets of **4**  Supplemental data file 4. GO analyses of TFs KLF4, MITF, NR3C1, and SOX2. (XLSX 2673 kb)
Genes (200): ABLIM2, ACTN3, ACVR1B, ADCY4, AHCTF1, AHCYL1, ANAPC13, ANP32A, AP2A1, APH1A, ARF1, ARF4, ARHGAP35, ARHGDIG, ARPC5L, ATF2, ATN1, B4GALT3, BTG2, CAMK2B, CAMK2D, CBLC, CBX5, CCNA2, CCND2, CD151, CD80, CDKN1A, CDKN1B, CDKN1C, CDKN2A, CEBPA, CENPU, CHD9, CITED2, CLTC, COL18A1, COX7B, CRTC1, CSNK2A1, CTBP2, CTCF, CUL7, CYFIP1, DBNL, DCTN2, DGKA, DHH, DIDO1, DLL4, DLX1, DLX5, DMRT1, DPYS, DST, DYNC1H1, EGR1, EIF1AX, EIF4A1, EIF4A2, EIF5A, ELL, EMC10, ERCC6L, FAM13B, FBXW4, FDPS, FGF3, FLT1, FOXC1, FOXC2, FOXD3, FRAT1, FZD1, FZD10, FZR1, GDI1, GIT2, GPC1, GSK3B, GTF2A2, GTF3C4, H2BC14, H2BC15, HDLBP, HNRNPU, HOXC13, HSP90AA1, HSP90AB1, HSPA8, HSPA9, IFITM3, ITGB1, ITSN1, JUN, JUP, KDM5B, KIF11, LAMA1, LEF1, LEFTY1, MAP2K3, MAX, MBD3, MORC3, MRPS17, MTERF3, MTMR14, NAB2, NCBP2, NDC1, NEURL1B, NFAT5, NOTCH1, NOTCH2, NOTCH3, NOXO1, NPM1, NRP2, NUP107, NUP188, NXT1, ONECUT3, PARK7, PCF11, PCNA, PDGFRA, PFKFB2, PITPNB, PPM1A, PPM1B, PPP1R10, PPP2CA, PPP2R1A, PRDM1, PRDM4, PRKAA1, PRKAB2, PRKAG1, PRKCSH, PSEN2, PTEN, PTPRJ, RAB5B, RAB5C, RALB, RANBP2, RB1, RBFOX2, RBPJ, RET, RIF1, ROBO2, ROCK1, ROCK2, RPL4, RPL5, RTN4R, SDCBP, SET, SF3B3, SF3B6, SHC3, SLBP, SLC44A3, SMAD2, SMG1, SOX2, SPON1, SRC, SRP54, STEAP3, TACO1, TFAP2B, TFRC, TGIF1, TNFRSF11A, TOMM40, TRADD, TRIM71, TSG101, TUBA1B, TUBA1C, TUBB, TUBB4B, UBB, UBE2C, UBE2D3, UBXN1, USP15, VASP, VMP1, VPS4A, VPS4B, WEE1, YES1, YWHAB, ZFAND6, ZNF175, ZNF274

Column: 427_2023_709_MOESM4_ESM.xlsx-KLF4_Targets_Enrichment-Unnamed_4
Caption: goal, we first performed enrichment analyses on the lists of the known targets of **4**  Supplemental data file 4. GO analyses of TFs KLF4, MITF, NR3C1, and SOX2. (XLSX 2673 kb)
Genes (227): ABLIM3, ACTB, ACTN1, ADAM17, ADCY4, AHCTF1, AHCYL1, AIRE, ANAPC7, AP2B1, APOA1, ARF1, ARHGAP35, ARHGAP39, ARHGDIG, ARL6IP1, ARPC5L, ASCL1, ATF2, BAD, BARD1, BCL11A, BCLAF1, BHLHE41, BMP4, BTG2, CAB39, CABIN1, CACNA1H, CAMK2B, CAMK2D, CAPNS1, CBFB, CBLC, CCNA2, CCND1, CCNF, CCNI, CCP110, CD82, CDKN1A, CDKN1B, CDKN2A, CEBPA, CELF1, CENPU, CLPB, CLSTN1, CLTC, COL18A1, COMT, CRTC1, CTCF, CTNNB1, CUL3, CXXC1, CYFIP1, DHH, DLL4, DMRT1, DOCK8, DPAGT1, EFNB3, EGR1, EIF2B5, EIF4A1, ELL, ERCC6L, FAM13B, FBXO45, FGF3, FLT1, FOXC2, FOXD3, FOXG1, FOXO3, FZD10, FZD2, GCC2, GMPR2, GNAI3, GNGT2, GOLIM4, GSK3B, GTF2F1, GTF3C4, H2BC11, H2BC14, HDAC10, HDAC5, HMGB2, HNRNPU, HSP90AA1, HSP90AB1, HSPA1L, HSPA8, HSPB1, IDH1, IFITM1, IFITM2, IFT54, IGF1R, IGSF8, INPPL1, IQGAP1, ITGA3, ITGB1, ITSN1, JUN, KCNH8, KIF15, KIF5C, KMT2A, LEF1, LIMK1, LPGAT1, MAP3K1, MAPK9, MAX, MED1, MEF2A, MIB2, MTERF3, MYCBP, NAB2, NOD2, NOP2, NOP56, NOTCH1, NOTCH2, NOTCH3, NPM1, NQO1, NUP107, NUP188, NXT1, ONECUT1, PARK7, PDCD5, PDCD6, PEBP1, PHC1, PIK3CB, PIK3R1, PINX1, POU2F1, PPP1R14A, PPP2CB, PPP2R1A, PRDM1, PRDM4, PRKAA1, PRKAB2, PRKAG1, PRKCSH, PTEN, PTPRJ, PXN, RAB5C, RALB, RANBP2, RARG, RB1, RBBP4, RBPJ, RDX, RFC4, RNASEH2A, RNMT, ROCK1, ROCK2, RPL3, RPL5, RPS15, RPS6KA3, RPS8, SALL1, SEC13, SEH1L, SF3B6, SHC1, SHH, SLBP, SMAD3, SMG1, SNAPC2, SOX2, SP1, SPRED2, SRC, SREBF1, SRP19, SRSF1, SSNA1, SURF1, TFAP2B, TFRC, TGFB1, THBS1, THBS2, THRA, TNFRSF11A, TOMM40, TPM4, TRADD, TRRAP, TSC22D1, TTF2, TUBA1B, TUBB2B, TUBB4B, TUBGCP2, TXN, UBC, UBE2D1, UBE2D3, USP15, UVRAG, VPS4A, WEE1, WIPF2, WNT8A, WWC1, YBX1, YWHAB, YWHAQ, ZFYVE1

Column: 427_2023_709_MOESM4_ESM.xlsx-KLF4_Targets_Enrichment-Unnamed_5
Caption: goal, we first performed enrichment analyses on the lists of the known targets of **4**  Supplemental data file 4. GO analyses of TFs KLF4, MITF, NR3C1, and SOX2. (XLSX 2673 kb)
Genes (234): ACTB, ACTG1, ACTN1, ACTN4, ADAM17, ADCY3, ADCY7, ADD1, AGER, AGO3, AHCY, AHCYL1, AK1, AKAP10, AMBRA1, AMIGO2, ANAPC11, APAF1, APOBR, ARHGAP1, ARHGAP35, ARHGDIG, ARPC5L, ATF2, BDNF, BORA, BTG2, CAMK2D, CASP9, CBFB, CBL, CBLC, CBX5, CCND1, CCNE2, CCNF, CCP110, CD80, CD83, CDC20, CDC42, CDH8, CDK4, CDKN1A, CDKN1B, CDKN2A, CDKN2C, CHAF1A, CHD9, CHEK1, CLTC, CRKL, CRTC1, CSNK1A1, CSNK2A2, CTBP2, CUL3, DAPK2, DDX42, DHH, DIABLO, DPPA4, EIF4A1, ELAVL2, ELL, EN2, EPS15L1, ERCC6L, FAM13B, FGF3, FLT1, FNBP1L, FOS, FOXC1, FOXH1, FOXM1, FOXO3, FRAT1, FZD10, GABARAP, GABPB1, GATA3, GATA6, GCC2, GNAI3, GNGT2, GOLIM4, GPS1, GSC, GSK3B, GTF2F2, H2AX, H2BC13, HDAC5, HES1, HMGB2, HNRNPU, HOXC13, HSP90AA1, HSP90AB1, HSPA1L, HSPB1, IFITM1, INPPL1, IQGAP1, IRX5, ITGB1, LAMA1, LDB1, LEF1, LEFTY1, LEMD2, LIMK1, LMNB1, MAPK9, MAX, MCM10, MGRN1, MRPL18, MRPS15, MSMO1, MSN, MTMR4, MTX1, MYB, MYBL2, MYC, NANOS3, NDE1, NEURL1B, NFATC3, NOP58, NOTCH1, NPAS2, NPM1, NR2E1, NRAS, NSUN2, NUP107, NUP188, NXT1, PARK7, PCNA, PDGFA, PDGFRA, PEBP1, PHAX, PIK3CB, PIK3R1, PLOD3, POLR2A, PPM1J, PPP2CA, PPP2R1A, PRDM4, PRKAA1, PRKAB2, PRKAG1, PRKAR1A, PRKCSH, PRKX, PSEN1, PSEN2, PSIP1, PTEN, PXN, RAC1, RBBP4, RBPJ, RFC1, RNMT, ROCK1, ROCK2, RPL10, RPL3, RPL31, RPL5, RPS14, RPS5, RPS6KA3, RPS6KA5, RRN3, SEC13, SEH1L, SERPINA3, SESN3, SHC1, SHC3, SLC44A4, SMYD5, SNAPC3, SOX2, SOX3, SPHK1, SPINT2, SRC, SRP54, SRSF1, SSB, SSNA1, STEAP3, TBK1, TCL1A, TFAP2C, TFRC, TGFB1, TGFB2, TGIF2, THBS1, TIMM9, TOMM20, TRADD, TRRAP, TSC22D1, TUBA1A, TUBA4A, UBB, UBC, UBE2C, UBE2D1, UBE2D3, UHRF1, UQCRH, VPS37C, WIPF2, WNT8A, WT1, WWOX, XPO1, YBX1, YWHAB, ZDHHC5, ZFYVE1, ZWILCH

Column: 427_2023_709_MOESM4_ESM.xlsx-KLF4_Targets_Enrichment-Unnamed_6
Caption: goal, we first performed enrichment analyses on the lists of the known targets of **4**  Supplemental data file 4. GO analyses of TFs KLF4, MITF, NR3C1, and SOX2. (XLSX 2673 kb)
Genes (259): ACTB, ACTG1, ACVR1B, ADCY3, ADCY4, ADD1, AMBRA1, ANAPC7, AP2A1, AP3B2, ARHGAP1, ARHGAP35, ARHGAP39, ARHGDIG, ATG9B, BAD, BMAL1, BTG2, CAB39, CASP9, CBL, CBX2, CBX3, CCN1, CCNB1, CCND1, CCND2, CCNE1, CCNE2, CCP110, CCT6A, CD80, CD83, CDC16, CDC20, CDC42, CDCA7, CDK2, CDKN1A, CDKN1B, CDKN2A, CELF1, CFL1, CHEK1, CKS1B, CLSTN1, CLTB, CLTC, COMT, COX17, CRKL, CRTC1, CSNK2A1, CSTF3, CTBP2, CTNNB1, CUL3, CXXC4, DACT2, DAPK2, DDX42, DMBX1, DPYSL4, DTX4, DUSP6, EIF4A1, EIF5B, EN1, ENO1, EPRS1, ETS2, FAF1, FBXW2, FGF3, FGF8, FLT1, FNBP1L, FOS, FOXC2, FOXG1, FOXL2, FOXM1, FOXO3, FRAT1, FYN, FZD10, GATA4, GATA6, GCC2, GFRA1, GGA2, GLE1, GLI1, GLI3, GMNN, GNAI3, GOLGA2, GPC1, GTF3C5, H2AC7, H2AX, H2BC11, HDAC10, HEXB, HMGA1, HNF1B, HNRNPU, HOXC13, HSP90AA1, HSP90AB1, HSPB1, HSPB8, HSPD1, ICA1, IFITM1, IFT25, IGF1R, IGF2, IQGAP1, IQGAP3, ITSN1, JUN, KIF5C, KLF4, KMT2A, LAMA1, LAMC2, LEF1, LMNB1, MAPK7, MAX, MIB2, MRPL18, MTMR4, MVB12A, MYBPH, MYC, NAT10, NCAPG2, NCK2, NFATC3, NFYB, NMT2, NOD2, NOTCH1, NOTCH3, NOTCH4, NTN1, NUP107, NUP188, NUP62, PARK7, PARP1, PCNA, PDGFA, PDSS2, PEBP1, PIDD1, PIK3CB, PIK3R1, PIP4K2A, POLB, POLR1A, POP7, PPP1CB, PPP1R12A, PPP2CB, PPP2R1A, PRDM1, PRKAG1, PRKCSH, PROX1, PSEN1, PSIP1, PSMD14, PTBP1, PTEN, PTGES3, PTPN21, PTPRJ, PXN, RARG, RBBP4, RBPJ, RCC2, RNF14, RNF2, ROCK1, ROCK2, RPL12, RPL3, RPL31, RPL8, RPS15A, RPS3A, RPS6KA3, RPS6KA5, SEC13, SEC61A1, SEH1L, SENP5, SETD6, SHC1, SHH, SIN3B, SLC44A1, SLIT2, SMAD3, SOCS2, SRC, SRP19, ST6GALNAC2, STRADA, TACO1, TAF10, TANK, TBK1, TBP, TBX2, TERT, TFDP2, THBS1, THBS2, THBS3, THRA, TIMM9, TLE1, TLX3, TMOD3, TOMM20, TOMM22, TRADD, TRIM28, TRRAP, TSG101, TUBA1A, TUBA3C, TUBA4A, TXN, U2AF1, UBB, UBC, UBE2D1, UBE2D3, UXT, VEGFC, VPS37A, VPS4A, WDR83, WIPF2, WNT8A, WWC1, XPO1, YBX1, YEATS4, YWHAB, ZIC3, ZNF175, ZWILCH

Column: 427_2023_709_MOESM4_ESM.xlsx-KLF4_Targets_Enrichment-Unnamed_7
Caption: goal, we first performed enrichment analyses on the lists of the known targets of **4**  Supplemental data file 4. GO analyses of TFs KLF4, MITF, NR3C1, and SOX2. (XLSX 2673 kb)
Genes (285): ABL1, ACTB, ACTG1, ADCY3, ADRB1, AEBP2, AGER, AHCYL1, AP2A1, AP2B1, ARHGAP1, ARHGAP35, ARHGAP39, ARPC5L, ASCL1, ATG14, ATN1, AURKB, BAD, BCL10, BRIP1, CABIN1, CAPN1, CAPN2, CASP9, CBL, CBLC, CBLL1, CBX3, CCNB1, CCND1, CCND2, CCNE1, CCP110, CCT6A, CD82, CDC20, CDC27, CDH8, CDK1, CDK2, CDKN1A, CDKN1B, CENPA, CHEK1, CKS1B, CLSTN1, CLTB, CLTC, COX17, COX5A, CPSF1, CRKL, CRYBA4, CSNK2A1, CTCF, CTDP1, CTNNB1, CUL3, CX3CL1, CXCR4, CXXC4, DCAF8, DCTN2, DLL1, DOCK8, DPYSL4, DPYSL5, DUSP7, DYRK3, EEA1, EIF1AX, ENO1, ENO3, EPN1, FGF3, FGF8, FN1, FOXC1, FOXG1, FOXL2, FOXM1, FOXO3, FRAT1, FRAT2, FYN, FZD10, FZR1, GABARAP, GATA2, GATA3, GATA4, GFRA1, GJA1, GLI1, GLI3, GMNN, GPS1, GSC, GTF3C5, H2AC14, H2BC11, H2BC13, HMGB2, HNRNPU, HSP90AA1, HSP90AB1, HSPA1L, HSPA4L, HSPB1, ICAM1, IFITM2, IGF1R, INSR, IQGAP1, ITSN1, KIF5A, KMT2A, LAMA1, LAMC2, LDHB, LEF1, LMNB1, LRP6, LSR, MAP3K1, MAPK9, MAX, MCM10, MIS12, MPZ, MSI1, MSI2, MTDH, MYB, MYBPH, MYC, MYCBP, NANOG, NCAPG2, NEDD8, NELFB, NEURL1, NFATC2, NFKBIA, NFYC, NID1, NLRX1, NMT2, NOTCH1, NOTCH4, NOXO1, NPM1, NRTN, NT5C2, NUP107, NUP133, NUP160, NUP188, NUP62, NXT1, ORC5, PARP1, PAX7, PCF11, PCNA, PDCD6, PIK3CB, PIK3R1, PIP4K2B, PML, POLDIP3, POLR1A, POLR2A, POP7, POU2F1, POU5F1, PPP1CB, PPP1CC, PPP1R14B, PPP2CA, PPP2CB, PPP2R1A, PPP2R5B, PRDM14, PRDM2, PRDX2, PRKAG1, PRKG2, PRKX, PSEN1, PSEN2, PSMD2, PTEN, PTGES3, PXN, RAB43, RABGGTB, RAC1, RANGAP1, RAP1B, RBBP4, RBPJ, RCC1, ROCK1, ROCK2, RPA1, RPA3, RPGR, RPL10, RPL12, RPL3, RPL31, RPL36A, RPL7, RPL8, RPS15, RPS19, RPS6KA3, RPS6KA5, RPSA, RPTOR, RXRA, SALL4, SEC61A1, SEH1L, SERPINE2, SFRP1, SHC1, SHC3, SHH, SIX1, SLC1A5, SLC44A2, SMAD3, SNF8, SNIP1, SNRNP70, SOCS2, SOD2, SOX2, SP3, SPINT2, SRC, SRGAP2, SRP19, SRP54, STAB2, STMN2, STRADA, STRADB, TBK1, TEP1, TFDP2, TGFB1, THBS1, THRA, THUMPD1, TIMM13, TOMM20, TOMM22, TOMM7, TRIM28, TRRAP, TUBA1A, TUBA1C, TUBA3C, TUBB2A, TUBB3, UBB, UBE2C, UBE2D1, UBE2D3, UBE2Z, UCHL5, UXT, VPS37A, VPS37B, WIPF2, XPO1, YBX1, YWHAB, YWHAQ, ZDHHC3, ZWILCH

Column: 427_2023_709_MOESM4_ESM.xlsx-KLF4_Targets_Enrichment-Unnamed_8
Caption: goal, we first performed enrichment analyses on the lists of the known targets of **4**  Supplemental data file 4. GO analyses of TFs KLF4, MITF, NR3C1, and SOX2. (XLSX 2673 kb)
Genes (277): ACTB, ACTG1, ACTN1, ACVR2B, ADCY3, ADM, AGO1, AP1G1, AP2A1, AP2B1, APH1A, ARHGAP35, ARHGAP39, ARHGDIA, ARHGDIG, ARID3A, ARPC5L, ASCL1, ATN1, AURKB, BAD, BCL2L11, BIRC6, BMAL1, CA2, CAPN2, CAPNS1, CASP9, CBL, CBLC, CBX1, CCN1, CCNA2, CCNB1, CCND1, CCND2, CCNE1, CCNE2, CCP110, CD82, CDC20, CDC42, CDK1, CDK2, CENPA, CHCHD4, CHEK1, CKS1B, CLTB, CLTC, COMT, CPSF1, CRKL, CRYBA4, CSNK1A1, CTBP2, CTNNA1, CXCR4, DCAF8, DKK1, DLK1, DOCK8, DPYSL2, DPYSL5, DTX4, E2F1, EEF1A1, EIF2AK2, EIF2S2, EIF4H, ELAVL2, ELOVL6, ENO3, ESRP2, ETS2, FAF1, FBXO6, FGF3, FGF8, FOXH1, FOXL2, FOXM1, FOXO3, FRAT2, FTH1, FYN, FZD10, FZR1, GATA2, GATA3, GATA4, GATA6, GJA1, GLI3, GLS, GMNN, GNA11, GRIN2A, GTF3C6, GXYLT1, H2AX, H2BC13, H3C1, HABP4, HCK, HDAC10, HMGA1, HSPA13, HSPA1L, HSPB8, HSPD1, ICAM1, IFITM2, IGF1R, IQGAP1, IQGAP3, ITPR3, ITSN1, JUN, KIF5A, KIF5C, KLF4, KLHL20, L1CAM, LAMC2, LEF1, LGALS3, LMNB1, LONP2, LRP6, LRPPRC, MAP1LC3B, MAP3K1, MAPK7, MAPK9, MAX, MCM10, MFN2, MGA, MIS12, MRPS12, MSI1, MSI2, MYB, MYC, MZF1, NAB2, NANOG, NCK2, NDRG2, NEDD8, NELFB, NKX2-1, NOP2, NOTCH1, NOTCH4, NSDHL, NTN1, NUP133, NUP160, NUP188, NUP62, OCLN, ONECUT1, PAX2, PAX6, PDE1A, PDSS1, PIDD1, PIK3CB, PIK3R1, PIM1, PITPNB, PKN2, PLA2G6, PLOD3, POLDIP3, PPP1CA, PPP1CB, PPP1CC, PPP1R12A, PPP2CA, PPP2CB, PPP2R1A, PRKAB1, PRKAB2, PRKAG1, PRKCSH, PSEN1, PSEN2, PTBP1, PTEN, PTF1A, PTPN12, PTPRJ, PXN, PYCARD, PYGL, RAB43, RAC1, RACGAP1, RASSF1, RBBP4, RBPJ, RCC1, RHEB, RPL3, RPL31, RPL36A, RPL8, RPS14, RPS15, RPS18, RPS6KA3, RPS6KA5, RPTOR, RXRA, SEH1L, SHC1, SHH, SIRT1, SIX1, SLC1A5, SLC2A3, SMAD3, SMC2, SMG7, SNRNP70, SNRPD3, SOCS3, SOX2, SOX9, SRC, SRGAP1, SRSF1, STMN2, SUMO2, SUPT3H, TANK, TBK1, TCP1, TERT, TFAP2C, TGFB1, THBS1, THBS2, THRAP3, TIMM13, TLX2, TMSB4X, TNFRSF13C, TOMM20, TOMM22, TOP3A, TPGS2, TRADD, TRIM28, TUBA1A, TUBA1B, TUBB2B, TUBB3, TYMP, U2AF1, UBA52, UBAP1, UBB, UBC, UBE2D1, ULK2, VPS37B, XPO1, YBX1, YWHAB, YWHAQ, YWHAZ, ZC3HAV1, ZWILCH
